Paper: PMC5053273
Gene lists read by software from the paper's tables and supplementary files (Rummagene). Names were converted to human gene symbols, whatever the organism studied; row order is not kept.

Column: NMO-28-1465-s001.docx-1-Target_Genes
Caption: Table S1 Table showing the disease phenotype of specimens used in this study and the experiments they were used for. Table S2 Fluorescent probes sequences used in real‐time quantitative PCR. Figure S1 Correlation between success rate of a recording and the age and region of specimens. Figure S2 Tissue integrity and ultrastructure of recorded nerves. Figure S3 The association between mast cells and SP was not random. Figure S4 Changes in TRP channel and EC cell gene expression in the human bowel. Data S1 Supplementary methods  Click here for additional data file
Genes (9): TRPC4, GAPDH, TPH1, TRPA1, TRPM2, TRPM8, TRPM4, TRPC6, TRPV1
